Paper: PMC11018354
Source: Rummagene, which extracts columns of genes from supplementary tables. Genes are given as human symbols even where the study used another organism, and not in the table's order.

Column: elife-91678-supp1.docx-0-Gene
Genes (18): PSMA1, PSMA2, PSMA3, PSMA4, PSMA7, PSMB4, PSMB5, PSMB6, PSMB7, PSMC1, PSMC3, PSMC4, PSMD1, PSMD11, PSMD12, PSMD14, PSMD4, PSMD6
